Paper: PMC12456136
Gene lists read by software from the paper's tables and supplementary files (Rummagene). Names were converted to human gene symbols, whatever the organism studied; row order is not kept.

Column: jvi.00647-25-s0001.pdf-0-CD14
Genes (6): TIFAB, CD8A, CD3E, NKG7, LRG1, GZMK

Column: jvi.00647-25-s0001.pdf-1-CDH5
Genes (10): CFTR, FOXI1, HEPACAM2, PDGFRA, BMX, COL1A1, SCGB1A1, SNTN, FOXJ1, DRC12

Column: jvi.00647-25-s0001.pdf-4-Unnamed_0
Genes (6): OAS2, CLU, CD81, ISG15, B2M, SP100
